Gene lists read by software from the paper's tables and supplementary files (Rummagene). Names were converted to human gene symbols, whatever the organism studied; row order is not kept.

Genes (18): ACO1, ACY1, ASL, ASS1, CS, FBXW7, FH, GOT1, GOT2, GPT2, IDH1, IDH2, MDH1, MDH2, NAGS, SDHA, SDHB, SDHC
Column: pone.0317294.s004.xlsx-Sheet1-Table_S1_Primers_Used_in_This_Study

Genes (17): ACO1, ACY1, ASL, ASS1, CS, FBXW7, FH, GOT1, GOT2, GPT2, IDH1, IDH2, MDH1, MDH2, SDHA, SDHB, SDHC
Column: pone.0317294.s005.xlsx-Fig5C-Unnamed_0

Paper: PMC11741656
